Paper: PMC11782243
Source: Rummagene, which extracts columns of genes from supplementary tables. Genes are given as human symbols even where the study used another organism, and not in the table's order.

Column: fnins-18-1467047.nxml--Gene
Genes (7): GABBR1, GABBR2, GABRA1, GABRA2, GABRA3, GABRB3, GAPDH
